Paper: PMC11536119
Source: Rummagene, which extracts columns of genes from supplementary tables. Genes are given as human symbols even where the study used another organism, and not in the table's order.

Column: pnas.2321305121.sapp.pdf-13-DUSP4
Genes (9): FOSL2, EGR1, DUSP7, DUSP5, B4GAT1, TIMP2, DUSP9, DUSP12, DUSP6

Column: pnas.2321305121.sd01.xlsx-A375_-_RocA_vs_DMSO-Gene_names
Genes (924): ETFA, GPHN, ENSA, EIF2A, PSMC3, SPAG9, XPOT, PPA1, AHCY, CSDE1, TJAP1, PPIF, IBA57, CKAP4, USP6NL, TBC1D4, SQSTM1, TOMM34, METTL2A, TKFC, DNAJC8, ADD2, SEC61G, RAE1, PIP4K2B, POLR2A, TCEA1, DCPS, ZNF598, SNU13, EIF5B, QTRT2, CLTA, GSR, FEN1, MDH1, POLD3, KARS1, ANLN, CORO1B, CDK7, HCFC1, FOXO1, ARMC1, EPRS1, DCTN3, ERH, CORO1C, PABIR2, CMC1, WDR26, VASP, TMSB10, NPM3, FLII, LSM12, VBP1, TAGLN2, TCP1, PPAT, ADSL, HAGH, MAP3K7, PEX14, NEDD1, VPS35, MAPK3, ZC3H14, ENO2, GATAD2A, EIF2S1, PUS7, FAM120A, EIF6, DDX46, RPL14, HUWE1, CHD8, CACYBP, BAG5, GRHPR, ADAR, G6PD, YRDC, PPME1, TXNRD1, MACF1, OGFR, PCNP, HMGA1, PITPNB, ADD3, AP3S1, DR1, CUL1, UGGT1, SF3B1, CIC, MAP4, TES, SEC23B, LDHB, ACOT7, AGAP3, SERPINH1, DDX3X, CAPN2, PLP2, UBXN1, NHERF2, FOXK1, NIPSNAP1, PSMA6, BZW1, POLE3, KPNA2, SLAIN2, TPI1, RACK1, BCAR3, DDX41, CNOT12, WTAP, CLASP2, HNRNPD, SND1, CCT4, HSPA14, DIAPH1, IRGQ, TTC13, CPNE1, DOCK7, WDR82, MTHFD1, ARPC2, TP53RK, CLTB, PDIA6, ARFGAP3, ACO2, SIN3A, PDLIM4, DYNC1I2, XRCC5, RPL28, PDIA3, PAPSS1, ZC3HAV1L, LMNB2, MTTP, CNOT2, PRDX6, RPS20, C8orf82, REPIN1, PSME3, STUB1, TMEM43, GART, TMEM109, CBS, LRRC59, PDLIM5, RPL32, RANBP1, RPS19, KHSRP, VARS1, PTPN23, RCC2, ACLY, UBA2, ARHGDIA, CALD1, SNX3, HINT1, CKAP5, EIF4A3, ACIN1, DDAH2, AIMP1, ILF2, GCLM, DDAH1, SYMPK, MAPK1, HSPB8, PSMD12, TRIM28, EIF5, VTA1, RECQL, HSPD1, MDH2, RPS11, SMARCB1, GPS1, LGALS3BP, PAICS, RASA3, KIAA1143, SEC24C, MAP4K5, COLGALT1, DARS1, HSPA5, MAT2B, PHGDH, IMMT, FKBP1A, FUBP3, CTBP2, HSPA4L, EIF3E, COPS8, RNF40, SPTBN1, MTA2, KPNA4, RPA3, IDH3B, GSTP1, GBE1, PPP1R12A, PARP1, FBLN1, HNRNPA3, SMAD2, RPL29, MICAL3, DPH2, RPL8, RPL31, TMA7, PFDN1, PPP1R18, CISD3, RANBP10, SPTBN2, VCP, SRSF2, CRIPT, CIAO2B, PMM2, KLC1, CPE, EPDR1, SNRPA1, RFC5, UBE2M, PFN1, S100A16, EZR, RPL18A, CARS1, EIF4G3, CNP, RPRD1B, PDLIM1, SF3A2, GNL1, WARS1, LRRC47, ABCF2, CRKL, CMAS, CCDC124, CD2AP, RPL37A, TPM4, GTSF1, PPIH, RPL34, CAND1, TUT4, MSH6, SRP14, PLIN2, DCXR, RPS29, SRP68, SNX5, METTL2B, LASP1, CFL1, PRDX3, HDLBP, PSMD6, PELO, MPST, ARPC5, RASGEF1A, RBBP7, AKR1B1, TARS1, CSPG4, LARS1, ERC1, TIMM29, CCT8, UBA5, ATG3, ABI1, CPPED1, SUPT16H, NTMT1, STK10, EEF1D, GIT1, CAPZA2, RPL5, SEC31A, WNK1, ZPR1, PRPF18, SF3B2, PABPN1, HNRNPC, PGM1, GSN, NUP155, ACAT2, DSN1, PYCR3, ISOC2, TRIM25, CAP1, PRKAR2A, PRKCA, P4HB, HSP90B1, DMWD, SRM, PFN2, FSCN1, PML, IARS1, DCTD, SCAMP3, TSSC4, ZC3HC1, MEMO1, ATXN2L, HSDL2, MRPL39, SEC22B, RPL11, TCOF1, NARS1, RPL37, ROCK2, ILKAP, HNRNPA2B1, GNG12, GGPS1, PDCD6IP, TBCA, CNOT1, SH3GLB2, PCBP2, MSN, QSOX1, ABI2, HSP90AB1, KHDRBS1, PFDN6, DCAF1, UQCRC1, ANXA11, PLEKHA4, ENO1, PFDN4, PALM2AKAP2, FLYWCH2, SFN, EMG1, DCTN5, EIF3K, RPL19, GPATCH11, WIZ, PLCG1, QTRT1, NAP1L4, RNPEP, HSP90AA1, YBX1, MBD3, NPM1, PRPF4, RPL36, DDX39B, LIMD1, DPYSL3, PDLIM7, CLIC1, SNTB1, AIFM1, IPO7, HSPH1, SDHB, ADH5, RPL6, HNRNPF, SNX1, PRPF19, INPP5F, PRMT5, IGF2BP2, DRG1, RPSA, NMT1, SMC1A, GSK3B, ATXN1, CCT7, PLOD3, KPNA1, FH, TOX4, APRT, CDC20, TOLLIP, CCT2, SH3PXD2A, HNRNPA1, CTNNB1, SEC24A, AK2, EEF2, AHNAK, SMARCC2, CKB, BCAS2, DUT, RPL35A, SEC24B, LUC7L2, PGK1, KIF5B, RPL10A, CAPZA1, TRIP6, NASP, ATP5ME, TWF2, COPS3, ASNS, MAGEA4, CHEK1, EIF4B, SRRM2, SNRPE, MYH9, RBM8A, LZTFL1, RPN1, NCKAP1, SSB, CTTN, GATAD2B, YARS1, VAC14, ATP6V1A, PPIA, PPP5C, EIF2B3, VPS26A, THYN1, SMC2, ALDH9A1, GAPDH, WDR1, CARHSP1, SF3A3, EML3, ABCF1, GAN, SSRP1, RARS1, EFHD2, RUVBL2, ATN1, YWHAG, DHX30, EEF1A2, OTUB1, DCTN1, MCM3, USP10, NCAPD2, OSBPL9, SSBP1, WDR70, TKT, EIF3B, PAPSS2, HERC1, PSMA1, PTPN6, CHD4, IQGAP1, CBR1, SF3B5, DTD1, ACAA1, MCMBP, CDC37, FLNB, PFKL, UNC45A, CALCOCO1, HK2, ABL2, NAA50, DICER1, SNRNP40, CSE1L, USP9X, STMN1, TP53BP1, RELB, CASP3, MIF, RELL1, HNRNPU, CCDC86, ADD1, UBR4, MAPK1IP1L, UBE2C, AARS1, SMAD5, QKI, SMG9, LMNB1, YWHAE, SMARCA4, LDHA, RPL9, RPS7, SERBP1, RBM22, PKM, JPT1, MAPRE1, ILF3, TTLL12, RPS6KA3, GPX4, STMN2, NHSL3, CRYZ, ATP6V1E1, GOT2, COA7, RANGAP1, DPYSL2, KPNB1, EIF4H, NUP214, MTHFD2, ETF1, XRCC1, ETFB, RPL4, PLS3, SFPQ, LEMD3, PPP2R2A, SMTN, EIF3D, ALDOA, EIF3A, WDR5, DDX1, DERA, HECTD3, PSMG2, GRB2, LTF, HSPA8, BUB3, HIPK2, SCRIB, PDAP1, YWHAH, ATOX1, MOCOS, ADRM1, HSD17B4, TACC3, PNPT1, ACTN4, BAG3, FCHSD2, RUVBL1, RACGAP1, IMPDH2, THRAP3, PFAS, SDHA, DDX17, PHPT1, EDF1, ANXA7, RAN, GPI, EIF2AK2, GULP1, PPP1R3D, EXOSC3, RRBP1, PLPBP, FKBP4, RPL21, PRDX2, DLD, PTBP1, HSPA4, POLD2, SNW1, NOSIP, KLC4, TJP1, DIS3, MCM2, RPL38, TXLNG, SMC3, CCT6A, TNS3, CFL2, ZC3H4, TSR1, PROC, PSMC4, LMNA, ESD, GLMN, PLK1, SGTA, SRPRB, PPCS, CPSF7, OPA1, COG3, CTNNA1, SNRPD2, S100A11, TBCE, FDPS, RPL24, TARDBP, RRM2, ATP5F1B, CDV3, SFXN1, KPNA6, ACAT1, CPSF6, AMOT, PARK7, CBX3, TOR1AIP1, DNPEP, ATXN2, NT5C2, MALT1, EEF1B2, SH3GL1, PRDX4, NPEPPS, DYNC1H1, YWHAB, SEC13, RB1, RPS6KB1, STRAP, RPL13, CSNK1E, IMPA1, EEF1G, SORD, CHCHD3, LRRC40, CSTF1, ACTR1A, QDPR, TXNDC12, EHD4, CDK5, TWF1, FKBP15, INPPL1, RPL35, ADO, RPL27A, CD2BP2, CEP170, SIRT5, NSF, ECHS1, RPS28, CCS, PYGL, GNAS, MAPKAPK2, COX5A, CDK1, AAK1, RPS24, PRDX5, AIP, AUP1, SMARCE1, PHB1, DHX15, INSIG2, ZNF318, PGLS, ACP1, CLNS1A, CCDC6, CLSTN3, GANAB, NFKB2, SF3A1, CAT, TSG101, RPA1, IRF2BPL, CIAPIN1, ADSS2, YWHAZ, ERP29, DYNC1LI1, TPM1, STXBP1, DTYMK, MSH2, SNRPB2, EHMT2, ZYX, CCT3, PRKCSH, NLE1, SRPRA, EXOSC4, GAPVD1, MCCC2, PDCD2L, PIN4, DPF2, SNX2, FLNA, COX6B1, VPS37C, KIF2C, PTPN12, PSMC2, IDE, ACTR5, ABCE1, SUMF2, NIPSNAP2, FASN, BRD4, SF3B3, PXDN, FAM50A, DCTN2, HSPA9, CSTF2, CCNB1, EIF3I, PPP1CB, STIP1, KDM3B, TLN1, NONO, PSMD3, AKR7A2, DSC1, SERPINB8, SRP54, CNN2, BABAM1, MAGED2, FARSB, CARM1, ARID3A, CAMSAP3, NHSL1, MPG, IRS2, RBM10, EPB41L2, ZNRD2, TATDN1, YWHAQ, MAP2K4, STAMBPL1, FN3KRP, PGM3, RPS3A, TXNDC5, RTF2, RTCB, PIN1, SMN1, COPG1, PSMD11, TPM3, EIF4G1, SPTAN1, GDI1, PHF5A, LYPLAL1, ZW10, ACTN1, DBNL, ATIC, TALDO1, NUDT16L1, CLTC, SUMF1, PLOD1, TUBB2B, KCTD12, LRPAP1, SRSF1, METTL26, MVB12A, IGF2BP3, RPL15, HNRNPAB, SART3, WRAP73, KDM1A, NAA15, SNTB2, NDUFA2, MAP2K3, NHLRC2, ARFGAP2, DBN1, COPB1, GID8, RIMS1, UCHL1, SRGAP2, LRRC49, RCC1, KPNA3, PPP4C, BZW2, SEC23IP, MAP1A, RP9, RBBP4, GMPS, GDI2, PITPNA, LTBP4, RTF1, LSM14A, NQO1, SNX6, COPA, TMPO, NID1, HNRNPUL1, CLIC4, CSTF2T, SMAD1, LYPLA2, PPWD1, VPS37B, SHMT2, ZRANB2, RPAP3, HADHB, SRRT, NUCLEOLIN, RPL7A, KIF11, ARHGEF2, ARID1A, FABP5, HNRNPK, DDX5, UBA1, GPSM1, PPP2R1A, RBM3, SEC23A, XRCC6, PLEC, PFKFB3, NDUFV1, YARS2, EHD1, PSMD10, RPS21, PA2G4, ATP6V1D, RANBP9, FUBP1, SUGT1, ARFIP1, MAP7D1, RAB34, NACA, APEX1, PAXX, PDE12, NUDT21, CDK2, RIOK3, ANAPC10, NOB1, SMARCC1

Column: pnas.2321305121.sd02.xlsx-MelJuso_-_RocA_vs_DMSO-Gene_names
Genes (921): ZC3HAV1L, CLIC4, EIF2B5, PEF1, SLC4A1AP, KPNB1, HNRNPH2, HIPK2, DOCK7, PRPSAP2, SMC1A, DBN1, FKBP15, PDLIM4, SRXN1, RNPEP, LYPLA1, PHPT1, AGL, ITPA, MPI, SRSF7, NUMA1, USP10, ZC3HC1, BAG5, CHAMP1, EMG1, API5, TXLNA, WAPL, SYMPK, PRR36, SEC16A, SNX2, XPNPEP1, EIF2B1, EIF3L, MEMO1, GMDS, ILF2, ATG3, WBP2, ABI1, RANBP10, AKR1A1, ALDH7A1, RAE1, TRIM33, SH3GLB1, ARL3, APRT, HNRNPDL, NSUN2, FBN1, TRIM65, SMAD5, GNAS, RACK1, NMT1, ACAT2, UBE2D3, DNM2, DMWD, RENBP, ERO1A, HMCES, CFL1, GEMIN5, MYD88, PPA2, COPB1, SART1, ARHGEF2, UBA3, SRM, KDM1A, CCT8, IPO7, LIMA1, CSRP2, PSMC2, GRWD1, PML, FLYWCH2, EHMT2, PSMD13, C8orf82, EIF3E, DYNC1H1, PFAS, TES, HSPH1, PRMT1, PPP2CA, GCAT, PGM3, PPP6R1, SRRM2, GPKOW, KDM3B, COPS4, APOBEC3C, CSK, MTHFD1L, DDX17, EIF2B4, ALDOC, SAMM50, CAND1, ARFGAP1, USP15, SMARCD1, TGM3, PUF60, CCNB1, PLEC, RCC2, APPL1, GPX4, SCRIB, HDAC10, SF3B3, RBM39, SPAG9, BOLA2, GORASP2, MDC1, MTAP, ACBD3, COPS6, TANC2, PTRH1, ADAR, PPP1CC, AP3B1, MON2, RRM2, CIAO3, EIF3D, ARL6IP4, USP6NL, PELO, ACTL6A, RANBP3, IRF2BPL, PTPN11, UBA1, SUGT1, CDK2, TUT4, EFTUD2, NMD3, TTLL12, RP9, ESD, GATAD2B, EFHD2, RABGGTA, USP5, SRP72, TSG101, DHX9, NEK9, IARS1, MTA2, CUL3, ANLN, EIF4A3, PPP1CA, TCOF1, POLR2A, CTPS1, DPF2, BUB3, MOV10, STAT1, DSTN, HDAC6, CAMK4, ADD1, PYCR1, SRP68, KIFC1, MPP1, MAP2K3, SNRNP40, GPHN, CAP1, CNOT12, UBE2O, CTTN, TRIM28, STUB1, TBCC, XPO5, PTPN1, USP19, BCLAF1, C1orf35, IGF2BP1, ADD3, CNN2, LMNA, XPO1, PSAT1, UNK, ZNF318, ERC1, PRDX1, HCFC1, SMAD1, PSMD1, OSBP, MMP14, UBA6, USP7, RECQL, ZC3H13, EIF3K, CCDC6, ZFYVE16, SARS2, METAP2, PARP1, CPE, RPS28, HSP90AA1, HDAC1, CLUH, RNF114, MAGED2, CNOT11, CPNE7, SNAPIN, FKBP4, CBS, THUMPD3, NUP155, FCHSD2, SNRPF, GPD2, HSP90AB1, TBC1D24, ZNF622, SCAF4, ATIC, CNOT1, VPS28, KLC4, WDR41, MCMBP, PSMD3, LYPLA2, HMGCS1, MAT2A, EML4, RUNX1, PCBP1, CWC15, PYCR3, PARK7, NDRG1, ADRM1, MPG, PRKAG1, ACACA, ENAH, YLPM1, SF3B5, MRE11, USP24, EXOSC10, GSK3B, PALM2AKAP2, QTRT2, RANGAP1, SQSTM1, BCCIP, PSMC6, PURB, PPIL1, SNX1, DYNC1LI1, IPO9, GLO1, CNBP, IRGQ, AP2A2, GLUL, LGALS3BP, PFN2, UBLCP1, LPP, SRP19, WDR82, SH3GL1, SF3A3, THOP1, GAA, TNPO3, GNL1, SEH1L, FN3KRP, TLE3, KIF2C, SHMT1, PHGDH, AUP1, SH3GLB2, IKBKB, ACTB, PYGL, FARSB, CCAR1, LRRFIP1, RBM14, HNRNPF, IRS2, TBCD, RBBP7, CLASP2, RARS1, MSH2, EGLN1, RPA1, RCC1, NID1, PANK4, PPP5C, SCFD1, LUC7L3, CSTF3, UPP1, GNB1L, GTF2I, TUBGCP2, CAPZA2, CHD8, PHF5A, FLII, EIF4E, CLNS1A, MCM3, NIPSNAP1, VTA1, RB1, PARS2, EIF3A, METTL2B, MKLN1, SEC23B, ERF, LRRC40, PXDN, GIT1, EPRS1, MACF1, MBD3, PEX14, RBM25, UBE2G2, PSMG1, SMARCE1, C1QBP, EIF3H, CAPN2, ACIN1, SEC23IP, SNRPA1, SNRPD2, DIAPH1, THYN1, COPS2, LIMD1, ACTR1A, AKR1B1, SNX5, CTPS2, RRM1, TACC2, HMGCL, RAN, AARS2, TLN1, PAPSS1, PTPN9, COPS3, TBCE, KHNYN, OTUB1, SF3B1, TCP1, RPSA, CUL5, ATXN1, THRAP3, ISOC2, TBC1D15, GPX1, WDR77, MPST, LANCL2, EXOSC4, VPS35, MALT1, OTULIN, PSMD12, GATAD2A, GAPVD1, ACP1, INPP5F, ADD2, FHL2, GID8, STARD7, RNF7, WIZ, CCAR2, DDI2, MIF, SNRPB2, TP53BP1, CSTF2T, DUSP3, SHC1, CPSF1, SEC13, YARS1, RABGAP1, ARID1A, COASY, HNRNPR, RANBP2, RMND5A, CCT5, SF3A1, MCRIP1, LCMT2, ATN1, SNTB1, DCTPP1, ADK, NELFB, GART, USO1, SH3PXD2B, CAPZB, MAP4, COPS7B, SMCHD1, SNRPC, PAFAH1B1, TRIM47, YWHAQ, AKR7A2, DCTN2, NHSL1, EIF3M, LTBP4, GPS1, NFKB2, PMPCB, WDR47, PTPN23, PGK1, GLRX, ZW10, CHD4, EEF1G, DDX39B, ERI3, EIF4G3, CCDC22, STRAP, SMC3, HECTD3, NIPSNAP2, RPA2, FKBP8, TPX2, NANP, PLS3, PSMC3, SMARCA4, CAMK2D, PPP2R2A, NUP153, CKB, LARS1, PPIA, ADSL, FBXO22, ATP13A1, COPS8, RTCA, PGP, FLAD1, TBCB, PLPBP, CNN3, GSTM3, NUDT4, RPS6KB1, NAGK, SNX27, UBE3A, COPZ1, NPEPPS, MAP1S, UBR4, ACSF3, NEDD4L, COPG2, CARM1, ELAC2, SF3A2, NUP214, UQCRC1, CNOT4, YPEL5, CRKL, RTF2, PPA1, LSM3, POLD1, CEP97, HCCS, KLC1, SNX9, LEMD3, SF3B2, NRBP1, DNM1L, SMARCB1, EDC4, NHLRC2, TIGAR, RUVBL1, INPPL1, NUTF2, CCT7, MRI1, MAGOHB, ATOX1, EPPK1, SHTN1, CD2BP2, VGLL4, NFATC2, MSH6, ATG7, DBNL, TRIM21, SEC23A, HNRNPA3, CKAP5, IPO8, RNMT, PPP4C, PCYT1A, SSB, KIF5B, PRPF8, NAMPT, NIT1, CAPZA1, PRMT5, SDHB, DUT, NAA15, DNAJC7, PITRM1, ZPR1, PSMF1, UBAP2, RBBP4, ZMIZ1, EEF1B2, OSGIN1, IDH3B, ELP1, HNRNPL, LMF2, CRABP2, DPYSL5, DST, FHOD1, CCT6A, OSGEP, UNC45A, PDLIM5, RIOK3, MOCOS, CHORDC1, ZC3H14, NLE1, WDR12, VASP, EHMT1, PSMD7, NAA10, KIF22, G6PD, IGFBP2, LPCAT2, MTREX, HDAC2, NUDT16L1, CPSF3, RBM22, SH3KBP1, BRCC3, CNOT9, TACC3, EEF2, HSPA13, UBE2L6, CAD, AARS1, BCAS2, CTBP1, ZC3H4, NEDD1, UBA5, CLSTN1, MCM5, EIF4A2, UBXN1, CSE1L, GSPT1, AURKA, SEC24C, MVD, HAGH, SUPT5H, PPIH, WASF2, DIP2B, ARFGAP3, FOXK1, SGTA, PBDC1, SDSL, CLSTN3, FASN, PRMT3, GCLM, CLU, AIMP2, PRKCD, RELA, PRDX2, MTHFD1, PPP2R5D, LMNB2, DYNC1I2, ELP3, COG1, PRPF19, U2SURP, FLNA, ZCCHC17, DENR, WDR26, VIRMA, OSBPL9, CYFIP2, MTA1, MAEA, PDCD6, MVB12A, UBQLN4, SH3BP4, GALE, HEXIM1, MAT2B, DERA, NCKAP1, MMS19, PRDX6, GMPS, UCHL1, CWF19L1, DDX6, OGFR, SRGAP2, PALLD, FKBP5, RAD50, HNRNPU, IPO5, ALDH16A1, ZNRD2, USP9X, EIF3F, ERH, PGLS, ITPK1, SF3B6, GOLPH3, OLA1, NT5C2, DCTN4, HNRNPD, UBE2M, PDCD6IP, HPRT1, PSMD9, HSPBP1, PSME3, HIPK1, PSME2, DENND2B, NCBP1, LMNB1, RBM12, ABCF1, DARS1, TNS3, POLD2, PRPF40A, PPP2R1A, ANKRD28, PTBP1, LSM8, NDRG3, PPM1A, EXOSC6, CCT4, ALDH9A1, CPNE1, SMNDC1, TTC4, VARS1, CMTR1, CDK5, TRIR, OPA1, TIPRL, SNX8, HERC1, MICAL3, VPS29, NRDC, SMAD2, RBM3, PABPN1, CCT3, TRIM25, PLCG1, DDB1, SART3, INPP5K, HP1BP3, BPNT1, PREP, DCAF7, ACO1, FSCN1, ACTR10, SRRT, EPS15, ATXN2, PDCD2L, ARMC8, PROX1, NTMT1, DHX15, PRPS1, LANCL1, BZW2, PRKAR2A, NUBP1, UTRN, KHSRP, FLNB, PPP1R12A, SERPINB8, CMAS, PUS7, PCBP2, UCHL3, RPS20, CARS1, ZFPL1, TK1, CIAPIN1, FTO, WASF1, PDE12, ATXN2L, CNOT2, MID1, HSPA4L, ABI2, ACTR1B, POLD3, SRSF1, ASNS, HUWE1, ACOT7, EIF3B, ACLY, HNRNPK, OSBPL10, PLEKHA4, ANXA7, ABCF3, SEC31A, FAF1, TBC1D4, SEC24B, G3BP2, RBM8A, AAAS, NANS, LSM12, DNAJC13, ALG13, PSMD11, MTPN, METTL26, XPO7, LRBA, VPS37B, PPME1, NOSIP, AFDN, PTK2, SKIC2, GSK3A, HNRNPH1, GLA, NAA50, MSANTD3, GRB2, PBK, WTAP, SORBS2, NIBAN1, PPAT, NUDCD2, RPRD1B, EXOSC1, TCERG1, CDC5L, ROCK2, UROD, TARS1, DNPEP, RAB14, HSF1, AP3D1, KYAT3, YRDC, C12orf57, XPOT, FERMT2, OGA, BAG3, CSTF1, PSMC4, AIP, CYFIP1, MAGEC2, SEC24A, CCT2, NASP, RPA3, CDC37, GTF3C5, SEPHS1, IBA57, DPYSL3, CIC, NR2C2AP, AGAP3, EXOSC9, RUVBL2, POU2F1, DNAJC9, RANBP9, TFCP2, FNTA, DPYSL2, TMA16, MTHFD2, GULP1, CTBP2, WDR11, SDHA, PGD, CD2AP, PSME1, CHMP1A, WDR45B, EIF4G1, TOE1, KCTD12, EEF1A2, RTF1, PDLIM1, RBPMS, HSD17B10, SMARCC2, ELP2, ADSS2, PSMD10, AMOT, DPP9, HSPA4, SMARCC1, ZNF207, SMARCD2, TPP2, PXN, UBA2, RABGGTB, DCTN3, LRRC47

Column: pnas.2321305121.sd05.xlsx-Ingenuity_Pathway_Analysis-Unnamed_1
Genes (1119): NQO1, SIGLEC8, PTP4A3, PRKAA1, ATM, LGALS8, ADRB3, COL5A1, AGR2, SEMA3F, PHACTR1, SENP6, TCF12, FGFR1, KDM8, DDX17, ARID1A, MEF2D, TNFSF11, ID1, NFIL3, CDKN2B, STK11, LRP1, STAG3, PLAA, NET1, PCBP2, PRKCD, PRL, PTX3, ITGAV, ACSS2, NR1H3, CSF2, BAP1, MSI1, IL1A, HDAC5, NAE1, TLR2, INS, TBK1, ZIC2, FADD, LIF, NGLY1, ELK3, ATF2, TLR4, CIDEC, WFS1, PTN, LETMD1, ONECUT1, SREBF2, NELFCD, SPTBN1, NR4A3, GCDH, MYOC, NOD2, CCND1, RARRES2, EHHADH, TSC1, TAB1, FABP3, ATG16L1, ETV3, PSEN2, SPNS2, F3, LLGL2, MYOD1, GLI3, TNF, PHB1, MFN2, NFAT5, IL3, FBXW7, ARRB1, KAT2A, RBL1, USF1, MAP2K4, SYVN1, FHIT, RBL2, ZMIZ1, CAMK4, IL36R, BRD2, STAT3, HCAR2, RC3H2, GAST, FDX1, PCLAF, CDK4, GDF2, BTC, DCAF1, PTTG1, MYRF, THY1, ATF4, IER3IP1, CHD4, OMA1, TPT1, IFNG, PIN1, BMP6, RPS6KA5, ANGPT2, NTRK3, EFNA3, F2R, CCL2, ADCYAP1R1, WRN, TFEB, SERPINC1, SH3TC2, MDK, SS18, USP19, NTRK2, SP110, MYC, ITGA6, MAPK10, NLRP3, RNF138, SLC15A4, LRRFIP2, PRDX2, CCN1, KCNJ2, EIF2S1, MYO1B, HDAC2, EGR1, RRAS2, NFE2L2, CD200R1, VEGFD, GNRH1, MED1, KAT2B, APP, PRDM5, RHO, RARG, MAPKAPK2, TAL1, HEMK2, CD24, ZC3H11A, CRY2, CST5, MSR1, TRIM28, TRPA1, C5AR1, MAPK14, CDH1, NONO, PPARGC1B, LPAR2, RBFOX2, RAE1, PPOX, CSF2RB, RASSF5, GCLC, TFRC, SCGB3A2, C5, PROK2, ADORA2B, RND3, ASXL1, CREB3, HTT, KLF6, TRIM24, PAF1, TERF2, COMMD3-BMI1, DAG1, GJA1, SMAD4, BRAF, HAS2, NOS1, EGLN2, ALDH2, PLAU, PAX5, STK26, CNR1, ACACA, HOXD10, TLR3, PPARG, TICAM1, KLF5, TAS1R3, PKM, APC, LDLR, SLC37A4, S100A9, EDN1, TAP1, RANBP9, NEDD4, FGF13, RPS6KB1, NRAS, PNPT1, MS4A1, HOXA4, FLT3, WNT3A, EDN3, PDGFB, IFNA2, METTL4, TXNIP, MTLN, ANXA1, LYN, ZYX, MGAT1, TGM2, TGFB2, TET3, LIN9, NR1H4, GLI2, PLCG2, STAT5B, CDKN1A, ACVR1C, GFI1, ICAM1, CHRM1, RING1, PPP1R15A, ALK, GABARAPL2, CX3CL1, DNMT1, NDRG1, LOX, ISLR, BANP, FOXO4, SF3B4, BTK, NELFE, PLA2G1B, HSPA9, SELENOS, RET, EIF2AK2, IGFBP1, MYBL2, MDM2, KLF7, GSK3B, AGA, KLF4, EPO, MAP2K2, MAP4K4, HSPB1, NLRX1, HDAC10, SCAP, MUC1, MED13, BHLHA15, PRAME, HSPB8, CD300LF, USP29, S100A6, CDK9, ERVW-1, MMP9, ELF4, NEK2, SATB1, IL11, E2F1, SPI1, MIA, TLR7, MYOF, LRPAP1, SDC1, SMARCA2, DRD2, AFP, PXDN, SRPK1, GPR15LG, SMURF2, DLX1, BRCA2, SOX11, MIEF2, GPER1, ILF3, MAML1, PGF, GH1, MAVS, ESR1, ZFP36, COL18A1, KRAS, SERPINH1, RACK1, LMX1B, RGS6, AIMP2, CDC20, MSGN1, IL32, HELLS, TET1, IL33, SMAD2, DKK1, LAMA4, MAP3K8, XBP1, BAG6, RNF20, TRAF6, SND1, NCOR1, ZFP91, SFTPA1, ELAVL1, CDC25A, PRKCZ, OPA1, IGFBP2, CREBZF, ADCYAP1, ILK, CLEC4E, TP73, OGA, BTG1, CCL5, PTPRJ, SPHK2, FSCN1, GLIS1, SESN2, SMAD3, SOCS1, ESR2, CDK19, MED12, RELB, FOXL2, CXCR4, CD276, NUP62, STAG2, GAPDH, AIRE, TGS1, CHGA, DGCR8, UPF1, HOXD3, GIP, GADD45A, TCOF1, AURKA, NOD1, BANF1, ATF5, LPAR1, TFPI2, RPTOR, TPR, MYCN, SENP1, NUDT21, BMPR2, WBP2, TGIF1, NUDT16L1, HYAL1, BMI1, CAPN2, IL36G, ODC1, UXT, CLOCK, HOXD8, SPP1, MDM4, ERN2, CTSK, F2RL1, EEF1A1, FBN1, TRAF7, SERPINA6, HBEGF, NMU, TRIB3, PTGER2, CDK8, IKBKE, POU5F1, PAFAH1B1, GPR39, SRF, ACKR3, EIF2AK3, EP300, FGF7, UCP1, HAVCR1, LAMP2, CHUK, CUX1, TNFRSF14, BAX, TFF2, SKIL, RAB1B, RC3H1, PDGFC, PLAG1, ARID3A, IL31, IL2RG, HIVEP1, PPARD, PEA15, SERPINB3, GPR174, FGFR3, HNF4A, HLX, KDM1A, BMP7, DUSP1, CHD1, DLL4, H1-6, DUSP5, GSDMD, PSME3, HCRT, IFNL1, TAFAZZIN, EFNA1, SREBF1, TNFAIP8, BNIP3L, CSF1R, ARNT, IL1RN, FOXK2, CPT1B, CD40, HNRNPAB, OVOL2, PKNOX2, NR3C1, BTG2, GNAQ, EIF6, ELL2, F13B, CR1L, ESRRA, FASN, FN1, ELK1, TIMP1, COL17A1, PTPRR, TP53, AKIRIN2, FAM117B, SMYD3, KDM3B, TRIM38, FOXM1, MDGA2, OGT, CCDC50, NUPR1, FZR1, NRP2, GPAT4, IL1B, EIF5A2, TGFBR1, APBB1, GSTO1, NAMPT, MANF, IRF4, GABARAPL1, CXCL8, KLF15, PADI4, FOXC1, ECSIT, LGALS3, TNFSF10, DUSP11, ERG, CBLC, IRS1, TRPV4, FA2H, GABARAP, SNAI1, KPNA2, SKI, AKT1, MTOR, GSE1, CPXM1, USP8, UBA1, FGF10, MAGI1, ALB, CFTR, MYB, RELA, MYD88, ABCB4, CHRM3, ST6GAL1, CDK1, TGFB1, PCYT2, SNCA, TAF4B, UBTF, RHOA, TLR5, LPL, USP38, TIMP3, CNTF, FLCN, FABP1, GNE, IL24, NUMBL, CDH11, PTPN11, SPHK1, AGT, S1PR2, SUPT20H, RBCK1, CCL15, TGFA, EPHB1, LYL1, SQLE, SRSF2, N4BP1, PCGF2, STIM1, DRD1, TCP1, DNMT3A, VGLL3, BCL6, RNASEH2B, TARDBP, CSF2RA, SGO1, IL4, ADRA1A, HMOX1, MTA3, PNO1, ASCL1, TRIM72, BEX2, PDPK1, TCIM, ITGB3, FGF21, TNFRSF1A, PRKCE, ETV7, STAT2, IL1R1, CKAP2L, PCSK9, TREX1, S100A7, ETV5, IGFBP7, NGFR, SUPT16H, NTRK1, NLGN1, PPP1R15B, MBOAT7, STAT1, CTSG, EPHA2, ADA, DCLK1, MFSD2A, EPHB4, NR2E1, PELP1, STUB1, CD28, CNGA3, NOTCH1, GADD45G, GCG, HEY1, LCN2, TFAP2A, EFEMP1, UCHL1, H2AZ1, EP400, CITED2, POR, PPARA, S100A8, FMO3, MAPK1, ARRB2, SOX9, YBX1, USP2, IL17A, NAB2, FOS, DMTF1, CMTM3, CLDN7, IL27, MECOM, SAMHD1, PRDX1, PPP1R13B, NRG4, NRG1, LPAR3, PDLIM2, SPDEF, KDM3A, IKZF3, TINCR, PRMT7, BCL2L11, RBX1, DYSF, CLCN5, SERPINF1, TNFSF13B, F2, ISG15, SIX2, TAF1D, SOD1, RBM14, SLC7A5, VCAN, DACH1, TFDP1, HDAC1, CEBPB, MAP3K14, POU2F1, SOX2, IRF3, SERPINE1, THPO, PGR, SMOC2, PURA, ADAM21, SQSTM1, TSC2, SIAH2, IGF2, RAF1, ABCA1, MAP3K21, ADAR, IRF8, MMP1, FGF1, TLR9, XDH, ELOVL2, FUS, VDR, NACC1, KDM5B, CDK5R1, AURKB, SMC1B, IRGM, SPRY2, HRAS, RXRB, FGF8, REL, SOX4, IRF9, FGFR4, NELFB, IRF7, CD40LG, RGS2, PIWIL4, BMP4, CTBP1, INHBA, RNF5, IL5, JUN, P2RX4, IL7, CAPN6, TYMS, PRKAR2B, NPSR1, F7, GSTK1, GNA13, S1PR3, IGF2BP1, VCP, EXO1, CELF1, PPP2R5C, HAS1, HIF1A, ARID2, IFNL4, MAX, KIRREL1, DLK1, JAG1, CD53, CCNE1, EGLN1, KMT2D, BCOR, DDIT3, TOP1, STX2, SUZ12, LONP1, PF4, NDUFA13, ERBIN, EZR, TRAF2, LACTB, ADAM17, CYP1A1, BACE1, USP36, PHF21A, NUS1, MITF, TRPS1, RAD21L1, MAP3K1, TOR1AIP1, RAP1GDS1, IRF2BP1, NEK10, CALCA, CUL3, SORL1, SOX10, RUNX3, INSIG1, GRP, BCL3, MGAT3, POLR2M, RETREG1, TGFB3, S100A4, MKI67, NPAS2, SYK, IL10RA, KDM4B, BAHCC1, TCF7L2, MKNK1, WWOX, STAT6, FUBP1, HOXB3, IL6R, DPP4, IFT88, CREM, OXT, TCF3, HJURP, IFNGR1, LGALS1, NR1D1, FOXP1, IL17B, MEMO1, SCD, BMAL1, CYP1B1, ETV6, OTUB1, INSR, EIF4G1, UBAP1, FERMT2, ELOVL5, BDNF, IKZF1, ASXL2, NSD2, MSTN, LY6K, HMGA2, SPARC, INSIG2, VLDLR, STAT5A, TMBIM6, CAVIN1, MACROH2A1, RNF2, CYSLTR1, JUNB, ID3, ADAP1, AMBRA1, TPM3, ZC3H12A, DSCAM, SMAD7, IFNAR2, EIF4EBP1, MAP3K7, HES1, STK16, TRA2B, CSF1, LCK, CD3E, NFATC2, FOXO1, BRD4, PBLD, PDX1, PPARGC1A, DDX5, XIAP, TNFSF13, EPHX2, CDKN2A, GATA1, STK24, E2F6, IKBKG, CLEC11A, E2F2, COP1, HSD17B4, PDCD10, BHLHE40, PMP22, NRIP1, STX18, ESRRB, KAT5, CREB1, TWNK, LCOR, IL10, CAT, ENG, SEL1L, F10, SP1, LUM, IL37, MLX, BMX, CNOT3, APOC1, RPL22, USP22, TREM1, TAF6, GAS2L3, NELFA, BMP2, PSMD10, RARB, HIVEP3, LATS2, KL, TACR1, SMARCA5, CTNNB1, FOSB, GNAS, EHMT1, CEBPD, PAEP, CXCL12, LRRK2, APEX1, TASP1, ARL4D, TSC22D1, PTGS2, NFKBIA, H1-2, CCR2, RNF187, OSCAR, WNT5A, HSPA5, PBRM1, FOSL1, MEOX2, YWHAZ, MIB1, ATG7, GLI1, CLEC12A, SHC1, ADAMTSL2, CDKN1B, PRKCA, MET, IL6, ATF7, HMGB1, PRPF19, COPS5, PIK3R1, ECM1, SMAD1, ERN1, ZNF768, FANCD2, ARG2, NUP205, PTPN3, COL4A3, PTK2, PADI2, HSPG2, DDB1, IFNB1, PPRC1, TBX2, TNFRSF1B, CRH, PCM1, RABL6, P2RY2, PLCE1, KAT6A, BGN, NANOG, TCF4, IL11RA, NGF, GNL1, RHOJ, EIF2A, NRP1, SOD2, TENM1, TXN, USP1, TSPO, CASR, NPR2, KMT2A, NPM1, RARA, BIN1, UBE2E2, VHL, IRF1, EIF4G2, IRF2, MYO6, MAP3K3, NME1, LRAT, PNPLA2, PTHLH, LPIN1, NR4A1, SCUBE3, CRHR2, TOX, TRADD, TRAP1, NCK1, CASP1, EGLN3, ELK4, SLC39A8, CYB5R4, WWTR1, OBP2B, ID2, FGF2, EWSR1, DAB2IP, NPC1, CTSB, ANKRD1, MAP3K11, IKBKB, ACTN4, FOXD1, BACH1, PTH, CCND3, G0S2, AAMDC, ZBTB18, CBX7, SPTLC2, MAP3K5, LAPTM4B, CREBBP, TEAD2, SIN3A, ACTL6A, PLA2R1, SFRP5, FZD8, NR3C2, E2F3, CD38, COPS8, BAG1, ZMPSTE24, HDAC4, NCOR2, CNOT6L, CDKN1C, BCL2, ZNF281, PDGFRA, MMP11, SERPINB2, MIF, FOXO3, PRKAA2, RAC1, RBM5, MAP2K5, RB1, AMH, PELI2, DBI, CHRNA3, TNFRSF9, STING1, MAPK3, OSM, DYRK1A, EGF, SALL4, TRIM37, NFKB1, TIFA, CNTNAP4, FABP5, SSTR2, IL2, CSF3, PTAFR, ACACB, CCNK, MAPK8, ADAM12, NFIC, EPCAM
